Paper: PMC3309020
Source: Rummagene, which extracts columns of genes from supplementary tables. Genes are given as human symbols even where the study used another organism, and not in the table's order.

Column: pone.0033859.pdf-1-Unnamed_0
Genes (6): CD34 NOS3 VEGFA KDR PROM1 GAPDH
